Gene lists read by software from the paper's tables and supplementary files (Rummagene). Names were converted to human gene symbols, whatever the organism studied; row order is not kept.

Genes (7): MT-ATP6, MT-ATP8, MT-CO2, MT-CO3, MT-ND1, MT-ND2, MT-ND3
Column: fneur-16-1584748.nxml-Table_4-Gene; fneur-16-1584748.nxml-Table_5-Gene; fneur-16-1584748.nxml-Table_6-Gene; fneur-16-1584748.nxml-Table_7-Gene; Table_1.docx-0-Gene; and 1 more

Paper: PMC12442324
